Paper: PMC3625200
Source: Rummagene, which extracts columns of genes from supplementary tables. Genes are given as human symbols even where the study used another organism, and not in the table's order.

Column: pone.0060605.s002.xlsx-Sheet1-Unnamed_4
Caption: we analyzed the GC content and gene density of genomic regions flanking the elements (**Table S1**)  GC content and gene density in flanking regions of human-specific HERV-K loci.(XLSX)  Click here for additional data file
Genes (7): ABCC2, TNIK, SLC44A5, PPTC7, DEFB107B, SGCD, LHFPL3
